Paper: PMC5485225
Gene lists read by software from the paper's tables and supplementary files (Rummagene). Names were converted to human gene symbols, whatever the organism studied; row order is not kept.

Column: mmc1.docx-1-Gene
Genes (11): CCNG1, GAPDH, MDM2, MYH2, MYOD1, MYOG, PAX7, PPIA, RB1, RCHY1, TCEAL1
